Paper: PMC5015049
Gene lists read by software from the paper's tables and supplementary files (Rummagene). Names were converted to human gene symbols, whatever the organism studied; row order is not kept.

Column: srep32788-s3.xls-Targeted_NGS_of_4_patients-Unnamed_4
Caption: Supplementary Table S5
Genes (12): PTEN, DAXX, PIK3CA, EGFR, ATRX, SPRED1, NF2, ACVR1, NOTCH1, NF1, PIK3R1, RB1

Column: srep32788-s2.xls-1176_DEGs-SYMBOL
Caption: Supplementary Table S3
Genes (817): ST13, SCRG1, ACTR3, ALDH5A1, VSNL1, SRSF11, ACSL3, ARPC3, KDELR2, CHI3L2, SLC16A3, HSPA1A, HEXD, NDUFAF7, NDUFB9, MIGA1, INA, IL10, RILPL2, TXNL1, TENT4B, TGFBR3, OLFM1, POLR3F, BSDC1, HSPA8, GLDN, STX11, GADD45B, NKX6-2, PTMA, SLFN11, CDC26, KLHL2, ACTN1, HBEGF, GMFG, NUBPL, PSMD1, DXO, AQP4, ACOT13, GALNT18, SERPINE1, VGF, CFAP418, SERTAD1, CPOX, CBX5, NBPF20, EPHB1, YWHAG, A2M, NPTX2, BCAS1, CHST2, CD163, PCED1B, ZNF358, TUT7, ANLN, WASHC1, CUX1, KDM3A, NREP, TNFRSF21, ZC3H12A, SUZ12, RAB32, LAMA5, UQCRC1, WBP1, CFAP20, TUBB4B, IFI27L2, CNN3, RPL23, ARF3, TMEM158, NRSN2, CMKLR2, SNF8, FOXO3, ABCA3, SLC25A51, HAUS2, UQCRC2, SAP30, UBA6, LPAR5, VWF, VAMP8, DNAJC28, IBSP, RPL35A, RPS4Y1, ZFP36L2, ANGPT2, IRF2BP2, CD320, PCNA, LRPAP1, ADGRL4, NKAIN2, SAPCD2, DEXI, SUPT5H, PRRX1, KAT6A, GET1, CCNL1, LDLR, ADGRG1, PROX1, MAP7, TMEM176A, HSPB8, TATDN1, FOSB, PODXL, CD83, HSPA6, DAPP1, SLITRK2, LZTS1, MIDN, RHBDF2, SLC22A23, RRAGC, EIF2S1, UBE2Q2, SRF, TMED4, CCNG1, RPL7, LONP1, INTS3, CLEC2D, RBM39, CNIH4, CCN2, C2orf80, DOP1B, POMT2, SERINC1, IL1B, CREB3L2, TXNDC12, PCDH18, FGD2, FOS, FAM149B1, C1QC, ANXA5, MYLIP, SURF4, TKT, ITM2C, HAVCR2, CYRIB, CXCL14, TENT5A, DCTN4, CD248, ICA1L, CTHRC1, ACSL1, ATP1B2, SAP30L, FRZB, HNRNPR, TMEM109, CTSF, TRIM2, MCTS1, ZKSCAN1, LEPROT, ZC3H11B, TMEM123, TAOK1, PIP4K2A, BSG, SELENOP, TMED2, MSH6, PIK3AP1, COLGALT2, AGAP3, ADGRV1, NEU1, SIK1, FDPS, GMFB, CHD5, TOB1, MRPL19, FBP1, RIPK2, ZSWIM4, ABHD8, SAR1A, CDC42EP4, ADAMTS9, SEMA6A, ALAD, HNRNPH3, KCTD20, ZEB2, EXTL3, ATP2B4, TSPAN33, POLR2J3, REEP2, CDH5, CNOT2, ABRACL, RNASE2, POLR2J2, MSTO1, TSLIG3A, APOC2, ECT2, ROBO3, DCLK2, PTPN1, ADORA3, MECOM, PPP2R5A, RSRP1, MARCKS, SLC35E1, SPARC, TMEM144, OPALIN, CEP295, LAMB2, LUC7L3, MORF4L1, FCRLA, RPL35, TPM2, APLN, CRACDL, SLC75A1, PIM1, ZNF91, HIGD1B, TRPM2, TM7SF2, GPR65, RRN3, SOCS3, GAL3ST4, NBPF10, TSPAN3, SMOC1, ID3, S100A11, APOLD1, NIPA1, PCDHB9, TCN2, VSIG4, NDUFB10, RAX2, VTI1B, RPN2, PACSIN1, NEU4, WLS, CYYR1, SERPINF1, COL4A2, POLR2A, LLPH, TREM2, TANC1, OAF, TECPR1, DTWD2, TRIP12, ANKDD1A, LAMP1, SOX3, SPON1, RABGAP1, PLEKHG2, TMT1A, PRKRIP1, ARC, SEPHS2, HNRNPA2B1, COBLL1, C18orf32, TOPBP1, CRISPLD2, COL6A1, CLDN5, EMP3, LAPTM4A, ARPP19, APOD, MPDZ, AKIRIN1, PLA2G2D, EEF1A2, TUBA1B, PLEKHO2, MACROH2A2, FTH1, MBP, KCNK12, TPM4, PNPT1, KPNA2, AGRN, EMP1, TFRC, MGP, SLC52A2, FKBP3, PHLDA1, LFNG, PPP6R3, CXCL2, RNF24, NAPB, TPST1, NNAT, SLCO2A1, BUD23, GSTK1, SNX22, CDAN1, RHBDD2, LRATD2, FCN1, TIMM17B, CLSTN1, CST3, DDR1, PIGX, TMBIM6, UBR4, NIBAN1, ARPC5, PELI1, PURB, DOCK6, SPTBN1, SUSD6, BHLHE40, TCP1, CD14, PTGES3, SF3B2, UQCRHL, KLHL21, EPAS1, ATP6V0D1, CDK11A, RPL13, ADGRL2, SLC35B2, USP49, CORO1A, PRKAB1, LDLRAD3, NRCAM, ASB1, COL3A1, SMN1, HBB, ARHGEF10L, CLOCK, ICA1, NFKBIZ, ISG15, ATF3, JUND, PKP4, RAD21, CDK2, ECSCR, LIPA, THBS1, KIF1C, COX8A, PECAM1, FKTN, SPP1, NDUFAB1, SCARB1, COX7B, IGFBP2, NOC3L, HLA-DQB1, TM4SF1, SACM1L, EIF1, CDKN1A, HBA1, SERPINE2, COL1A2, SRSF5, HLA-G, UBE2O, KCNE5, CCBE1, PAM, OLFML2A, DCN, ZDHHC14, HEY1, ANGPTL2, MMP9, SPACA6, ANKRD30B, ARHGAP4, SH3GL3, NOTCH4, CSRNP1, EXOSC8, UQCRFS1, HEYL, SERINC3, IFI44L, ANXA1, BLZF1, DUSP5, FGFRL1, ESAM, CCN1, ADAM8, ZFP36L1, TMEM204, RSPRY1, DEF6, COL4A1, SLC44A4, CMTM8, DGCR2, CSF1R, THY1, CAVIN3, NFKBIA, CTCFL, MTURN, KPNA6, SLC4A5, DENND6B, YIPF6, NOTCH3, TBX2, P2RY11, SPATA13, ZFP42, ADAMTS1, FBXW4, NMRK1, CSF2RA, HSPA9, PLEKHH1, LYPD1, FABP7, TFPI, AHR, ANKRD36B, TRIB1, EIF6, ADISSP, TRIL, MAN2C1, SCD5, ZSWIM7, CCP110, FAM234A, DISP1, MUTYH, CARD11, ING2, ADAP1, ADGRF5, IFI27, ZFAND5, H1-2, LITAF, NLRP8, TMEM267, PPP1R15A, CATSPER2, PTDSS1, LAPTM4B, FOXC1, PRPH, MT1M, GADD45A, PRKCB, ENDOD1, ASPM, SLC25A19, CD68, EFNB2, PDE4B, HBA2, SLN, KHDRBS3, COL18A1, TAMALIN, CSPG5, TCF3, RPL37A, BLVRB, CLEC5A, EDN1, DCHS1, ZBTB20, PLEKHB2, CORO1C, GNG11, ITM2A, CLDN11, SIGLEC14, IDNK, TAP1, LSAMP, SRPX, AGT, H2AC6, ZNF14, B3GNT6, WDR45B, KIAA0408, MARCKSL1, SSR1, CRK, C3AR1, USP10, SLC2A3, HILPDA, GIMAP8, ADD3, LRRN2, LGALS3, PAQR6, TCF4, APCDD1, MXRA5, MNT, GLS, RAB40B, ZNF486, CIRBP, SERPINH1, LGMN, PSMB2, TWIST1, PON2, APP, JUNB, TRIM47, TNPO1, C1orf162, ASAP1, RBX1, CYB5D1, HK2, MAGED1, GNL3L, SPCS1, RGMA, PHF23, TP53INP2, FCGBP, RBIS, IGIP, LPAR4, COL5A2, HMGB2, HAMP, H2AZ1, RPS3A, ZNF738, C1QTNF5, RPL7L1, S1PR3, SBDS, RHBDL2, TTC17, APOC1, RASIP1, KLF13, TMED10, SLC25A37, KLF6, NLRP3, SGSH, RNF149, GIMAP4, TMEM106A, EGR1, TMEM147, INIP, ERMN, HDIP1, TIPARP, IGFBP7, CLPTM1, LILRB1, IGFBP3, DLL3, CENPW, CNEP1R1, IMPA2, TMX2, NXF1, GNA11, SRSF9, NAPSA, ZNF146, PARP12, PPBP, EVI2A, PLXNA3, CLPTM1L, MEPCE, F13A1, H4C12, CHMP1B, PTGR2, CHD1, WASF2, LIME1, CXCL10, CERS6, IFITM3, PSMC5, RGS1, PIP4K2B, PELO, SPRY1, FRG1, PLP1, RPL5, TGFB3, WSB2, DAG1, ARHGAP21, GDF15, HEBP2, LYL1, TCIM, RBM34, STMN2, DLL1, IL6, M6PR, OLIG2, STK40, NARS1, HOXA5, SH2B3, CCDC125, CMPK1, RPS28, MT1G, MS4A7, SYT17, DEK, ALOX5, SDHD, GTF2F1, LEP, TAGLN2, CARD9, STAB1, FGFR1OP2, BMP7, SLCO2B1, FLI1, RPS3, ZBTB43, IFI16, CYB561A3, MTREX, DOCK10, MIMS2, ESYT2, CX3CR1, HSPE1, AEBP1, MSX1, DAD1, CALU, JUN, SFPQ, CD93, PCDH17, ZNF462, RYBP, BANF1, BGN, CUEDC1, AK1, FH, AIRE, HINT1, RGS10, TGFBRAP1, TRA2A, OLIG1, TNFSF14, ATP8B4, SRGAP1, RPL14, FGFR3, SHTN1, LRIG1, SPTLC1, KLF2, HNRNPC, RPS6KA4, ACP5, PPP1R21, STRIP2, RGS11, NFIB, NMI, PDHA1, TM4SF18, LHPP, HSPA4, LRRN3, TOR3A, SLC5A8, TTYH1, FAM120AOS, SLC25A25, PPP1R14A, ITGB2, HACD4, RRP12, MRPL15, UBLCP1, VIM, SLA, TIMP3, ICAM3, CCL4L1, TAF9, TMEM132A, HES5, LAMC1, PPTC7, ATXN1, ECH1, SERPINA1, ANKRD33, FSTL1, ID1, CEMIP2, ZNF395, FASTK, FZD4, TSPAN5, RPS18, KLHL24, RBM14, CCDC3, VPS37B, SOX9, CDH4, PGD, AMY1C, ZNF682, ILF2, LAMTOR4, RERE, BARD1, LARP4, CRCP, NTRK1, SNX10, SNAPC1, COXFA4L2, UPK3BL1, METTL21A, SKA2, ZNF223, ARID4B, SPINK8, PDGFRB, PDCD4, CKAP4, EIF3A, AHSA1, TNFAIP3, ITPRIPL2, JAG1, MYO10, ZC2HC1A, RPL7A, TIMP4, MIS12, CENPB, IGFBP4, SLC38A2, ZNF600, MOBP, PRKRA, COL1A1, LIMA1, AKIRIN2, LIMS1, RASSF2, BAMBI, PRXL2A

Column: srep32788-s2.xls-ECM_Interaction-OFFICIAL_GENE_SYMBOL
Caption: Supplementary Table S3
Genes (16): DAG1, COL4A2, IBSP, COL1A2, LAMC1, LAMA5, COL4A1, COL1A1, SPP1, COL5A2, VWF, AGRN, THBS1, COL6A1, COL3A1, LAMB2

Column: srep32788-s2.xls-p53-OFFICIAL_GENE_SYMBOL
Caption: Supplementary Table S3
Genes (8): IGFBP3, CDK2, CCNG1, SERPINE1, CDKN1A, GADD45A, GADD45B, THBS1

Column: srep32788-s2.xls-notch-OFFICIAL_GENE_SYMBOL
Caption: Supplementary Table S3
Genes (7): HES5, DLL1, NOTCH3, LFNG, JAG1, DLL3, NOTCH4

Column: srep32788-s2.xls-oxidative_phosphorilation-OFFICIAL_GENE_SYMBOL
Caption: Supplementary Table S3
Genes (13): COX7B, UQCRC1, UQCRFS1, SDHD, COX8A, UQCRHL, COXFA4L2, ATP6V0D1, LHPP, NDUFAB1, NDUFB10, UQCRC2, NDUFB9

Column: srep32788-s2.xls-focal_adhesion-OFFICIAL_GENE_SYMBOL
Caption: Supplementary Table S3
Genes (19): COL4A1, JUN, IBSP, COL6A1, LAMA5, CRK, VWF, COL1A1, PDGFRB, LAMC1, COL4A2, SPP1, COL3A1, COL5A2, THBS1, ACTN1, LAMB2, PRKCB, COL1A2

Column: srep32788-s2.xls-Biocarta_pathways-Sublist
Caption: Supplementary Table S3
Genes (5): PCNA, CDKN1A, GADD45A, TIMP3, CDK2
